Gene lists read by software from the paper's tables and supplementary files (Rummagene). Names were converted to human gene symbols, whatever the organism studied; row order is not kept.

Genes (2039): TCEA2, PDILT, CSNK2A3, NOTCH4, S100PBP, UMOD, ABHD8, NXPH1, SH3KBP1, AVEN, RNH1, PPID, CDIN1, JCHAIN, CD96, POMGNT1, ZHX2, NOTCH1, ZNHIT3, TLDC2, RNF128, ZNF682, FRMD8, TMCO1, SLC19A3, FMO3, KLHL6, SLC4A8, GUCY1B1, SCGB3A1, RPUSD2, SLC25A6, BPIFA2, USP53, PYHIN1, OSBPL8, SLC2A6, MT1X, CP, MTCL1, RABGAP1L, NOA1, DUOXA2, SSR2, ACTR5, HSD17B2, NECAB2, RBM47, MTCP1, WDR45B, HTR3B, MAP3K10, NDUFA11, SURF1, TAF9, KBTBD8, PPIF, CCL3, NR1I2, EIF2S1, CEACAM7, MARCKS, CDHR5, PIK3R1, MUC17, ANKRD50, ETNK1, AGMAT, SDCBP2, ESF1, SLC30A6, AKAP11, OR4C13, ANKRD29, ZNF503, ARF1, UBE2L6, PRR29, MYO15A, LAMB1, MED21, CHD1, CIB2, TNS3, FBXO47, CMTM2, PAX8, ZC3H7A, PRSS23, TTI2, TMED1, NFX1, RFXANK, CD72, TBC1D19, TMEM219, TKT, BGN, GNA14, RPP25L, DAGLB, BAIAP2, GNAT2, GNG10, ADM2, ASIC1, C1GALT1, GRIN2B, RPA2, TMEM88, DSTN, MYL5, CHURC1, RNF121, CLEC4G, NFIC, RNASE1, NTF3, YBX1, COX10, FAM222B, TRABD, ZFAND5, P3H2, SEMA6D, MCM8, FRZB, HNRNPDL, C3orf52, USH1C, CNGA1, OLIG3, PALS1, RPRD2, PLA2G2A, RPL19, NOP58, PIGH, OR7D4, ZNF219, RPS8, RBP1, GZMA, PRMT2, ANXA1, SUGP1, PDZD2, UBAC1, MYT1, PRR30, AMOT, SEC61B, RSL1D1, TMEM44, TAP2, DDX60, CNPY4, CCDC85B, FRMD4A, GAP43, GAL3ST4, TRIL, PSMB5, PRPF4, ZFP69B, FBXO15, PPP2R3B, CAMK2D, FOXJ1, NPDC1, CHD6, PDGFA, ABHD4, TRIM56, PRMT1, CEP85L, MTAP, TMPRSS3, RPL27, GAL3ST3, GJA9, INTS1, RPP40, S100A13, GPR27, PRAP1, SLC6A1, JMY, KLK4, APOBEC1, B3GAT2, KCNJ11, MATN3, PPP1R17, CFAP61, PEAR1, MUCL1, CPEB2, WDR4, PFDN1, ALDH1L1, VPS52, HOXD4, DAP3, PMS2, ID2, TMEM209, CCL28, TRAPPC2L, GPSM2, DISP1, ALDH5A1, SHQ1, UBA1, EMILIN3, HDAC8, GPR18, KIR2DL3, XPNPEP3, SLC2A4RG, LIX1L, BAG2, XXYLT1, SNRPB, NR2C1, TAF15, SLC25A42, KATNBL1, G6PC3, MEP1A, LRRC37B, AQP12A, OR2A42, GGTA1, RPL27A, IL7R, CYREN, FBXO11, SAMHD1, DUSP9, GATD3, COL5A1, PALM2AKAP2, C3orf38, KRTAP5-2, MBOAT2, HOXD3, UGT3A1, EIF4E3, WNT4, DPF1, JPT1, MED15, PPM1F, ADAMTSL2, VILL, ADAM22, FLRT2, MFSD8, XKR8, FGFBP3, WDR45, RBM14, TRMT44, BIRC6, CAMK2G, FMO4, NKAIN4, LFNG, USF1, MAOA, TRAPPC3, ERCC8, FBL, GRHL3, APOD, KCNH6, PROCR, RPL24, GLIS1, FST, CCDC112, NIFK, PTK2, BSDC1, GCC2, GRHL1, BAGE4, KRT4, RPL22, DCTN2, GOLT1B, UQCRC1, FAM180A, MPLKIP, PPP2R1A, GGPS1, WHR1, ALKBH7, WAS, ELAVL3, ZNF595, DYNC2I2, RPS17, TEX11, TRIM14, CFAP70, ZCCHC17, SIRT5, WDR5, CEP295, PTBP3, PODXL, TSGA10, ABCC12, YDJC, UMPS, GPSM3, TAMM41, ARG2, IDUA, DKC1, LCA5L, ZBTB48, PAPOLA, PANK1, DTX2, SOSTDC1, PDZD8, PLS3, SCNM1, MOGAT3, C17orf100, UBFD1, ADGRF5, LIPH, ARSG, CDK2AP2, MEF2D, GIP, P2RY6, CYYR1, PRAMEF12, ZG16, ABCA8, PDE3A, LRRC31, MINAR1, ZNF544, TSTD1, NUDT22, NPM2, SPX, SLC25A39, HES6, GABRG2, RABL2B, RWDD3, PROC, PDE4B, GPLD1, IL36RN, ANKRD1, STRC, LCN9, CNFN, PSMB3, TMC8, MYT1L, RGS3, ZNF626, CUX1, FBXO4, MAPKAPK5, NSDHL, RPL26, MRPL42, UBE2D3, ELOC, DHRS9, FUT6, GUCA2A, GAN, ANO2, POLR2H, PPWD1, UGT1A8, ACSL1, BRCA1, SPCS1, VDAC3, CXCL13, CAMSAP2, ASB1, KRT20, CCNJL, RPS6, SLC31A1, CCL5, CWC27, UCN3, COL27A1, KDM6A, HLA-DPA1, F2R, GNG11, HIPK4, ZNF547, PSIP1, PLD3, ICOS, CATSPERD, CYP4B1, COL6A3, UBE2H, RPUSD3, DDX20, PDGFRB, RNF38, SLIT1, TCIRG1, OR5AP2, INHBE, ZNF639, PARP10, WASF1, RPS11, CFAP157, TBC1D8, CDH11, INS-IGF2, CPS1, CCR2, POLA2, STRAP, NXPE2, PRTFDC1, FAM241A, TCF19, LEFTY2, OR2M7, CELF5, RXRB, CEACAM8, ALCAM, TMEM165, SYPL1, SPART, SSBP4, PPA1, COX4I1, BRCA2, MCM10, TMEM25, KLK5, TCEA1, MDM2, MIDN, GABPB2, ACKR3, NDUFAF5, TRIM52, SLC5A8, GPR152, VN1R5, PRY, IDH3A, HSPA5, GLTP, RPL31, GPALPP1, POP7, REXO4, COL11A1, LETM2, KPNA1, UNC45A, ENHO, RAB43, MINDY1, C1orf116, TET1, NSG2, LRRC75A, MRPS31, FGF19, SGPL1, NUAK1, TEFM, SLC1A3, STX11, MMADHC, FATE1, ZMAT5, POU5F1, CDK6, GAPDH, FBXL17, SMC1B, MTRF1L, CELF4, HBG2, INSIG1, OSTF1, HOXC10, TM4SF1, CAMK2N1, FSD1, GJB6, CREB3L1, UBE2Q2, FAM3D, NOXO1, KCTD11, ZMYM6, IL13RA2, RBM6, NSD1, EDEM2, ZNF229, KPTN, KANSL1L, TOMM7, PCDHB8, GJB2, NEXN, AK5, OR1N2, FUT4, CLIP1, ASPN, PUF60, MCAM, HS2ST1, EIF5B, NCSTN, SMPD3, DENR, BATF, STIP1, NDUFB6, HOMER1, YIF1A, LIMS3, ADAT3, UNKL, CLRN3, GCOM1, RNF20, ZNF234, PTGS1, ZNF593, FBN1, ZSCAN5A, LY6E, HS3ST5, OR8B2, PPIC, INSM1, CCDC13, SPTLC1, MAGI3, SCO1, RPP25, ZNF93, WARS2, MRPS30, PDX1, FAM43B, GSTM4, CBX1, KLB, PLCB4, DACH1, HEPACAM2, ZNF568, SLC30A9, MRGBP, DNAJB11, H2AC18, DESI1, PIGU, UBE2E2, B3GAT3, P2RY10, APOL5, FRYL, LSM4, WNT11, TMEM52B, GCSH, SIX2, ZC3HAV1, HLA-DRA, GALNT5, PMEPA1, PPP4C, FCHO2, TBCD, XRCC6, EVX2, KCNJ8, STAT4, TNFRSF4, TPD52L1, PIGQ, NDST1, SPATA4, CCDC88A, ERN2, NXNL2, NPEPPS, N4BP3, SLC43A3, IFT27, TFAP2B, SRRM2, CLEC6A, LKAAEAR1, PCDH8, TRIM25, SCO2, SKIC2, DDC, SDF2L1, PLD1, CCND1, ANO7, PTP4A2, LRRC17, UBXN11, PSMB4, ITGA5, SLC15A3, LCN6, TXNRD2, ZNF233, H6PD, HLA-C, COL5A2, LUZP1, KIF20B, CETN2, UBD, TRPT1, CDKL4, ASS1, ALDH3A1, LCOR, UTP11, ZRANB2, NINJ1, VIL1, SGCE, NR2F6, ANKS1A, RUNDC3A, TEX29, ENAH, SCRN1, RPL17, WT1, PCDHGA11, CLIP3, SIX1, SLC25A17, CCDC181, ZNF567, TPM3, PRKD2, BUD23, DNMBP, CDC25B, ZBBX, ARHGAP24, SECISBP2, IL22RA2, TRIM17, HHATL, USP9X, ANGPTL7, PPP1R9B, SLC25A38, ADAMTSL1, WDR41, CIT, ZC3H12A, NAP1L1, SLC39A5, DOK6, TNP2, ACOX1, DRC11, ANKRD20A1, RAC1, SSU72, ADAMTS19, SMCO4, TRMT9B, PPP1R16A, RPL14, ANK3, CYP2S1, GCSAML, DYRK4, ZNF212, LRRC2, PTPRF, ATP5ME, NCLN, IFNLR1, TM4SF20, FLT3LG, DIPK1A, PITPNA, RBMX, ADGRV1, HNRNPUL1, UBE2Z, CDH17, KCNJ9, DENND10, ZSCAN22, NPHP3, ATAD3C, GFOD2, TFAP2A, TUFM, GNG12, CKMT1A, MUC2, PSME1, DCP1A, HCN3, TRIM69, SDHA, DDT, HOXA2, PRPF38A, CSNK2A1, BCAP31, SH3GLB2, SIPA1L1, NME2, BEND4, BCAR1, NUDT16L1, HBB, C11orf87, WDR91, DEFB125, SPANXA1, NEDD9, RNASEK, VPS28, CIRBP, SRPRB, C11orf24, PLAG1, SS18L1, TFAP2C, PCDHB3, ZHX1, RNF26, COL16A1, ACER2, CNOT9, ZNF608, ZNF526, HOXA9, TLE5, MAK16, PCDHB4, PSMC3, SYNJ2, ZDHHC11, RPS29, FBXO25, RPS14, RASA4, CUL5, HOXA7, NAT2, AGR3, DCTN3, PSAT1, PHF3, DPEP1, AREG, ACTR1A, PHACTR2, UBR7, CD1A, SCNN1D, AADAT, NUDT16, TPD52L2, GPATCH2L, ADRA1B, NAA16, PABPC4L, UNC50, NEK7, AGRN, RABL3, RGL1, TRAPPC13, TNPO1, DEFA1B, PDSS1, RPS9, DOK5, GPR153, LTA4H, XAB2, CD2, TMEM217, ING4, RFPL1, STAMBPL1, ITCH, B4GALT1, RANBP1, ITGA11, KIFC2, ZNF804A, CHST6, F2RL2, PPP1R21, CSF1, CDKL2, PPP1R12A, SLC17A4, ITGB2, PKHD1L1, SULT1A4, ADD3, TMEM192, CD3G, LTA, SRSF9, DAB1, ATXN2, TOMM20, POLR1G, CATIP, LAT, NELFCD, DICER1, CCDC172, SPACA5B, SNRNP40, CIITA, GRM8, ST3GAL6, VARS1, DERL3, MANBAL, G6PD, UBAP1, PSG11, FLNC, RIN2, GABBR2, SLFN5, GPAA1, ZNF697, ETV4, RAB11FIP3, CALD1, VAMP8, PPAT, PIGO, LCN15, RPL38, ADCK2, PDE1A, L1TD1, SNUPN, ACACB, ZNF875, CLIP2, CELSR3, ATF6B, DAAM1, RAB3B, TMEM62, SUSD6, TENT5A, WRNIP1, HJURP, BMI1, MX1, FXYD6, RPL18A, ZXDA, IGDCC4, MYG1, WDR49, ICAM3, H1-2, SMU1, IFNAR1, ZRANB1, SETDB1, FAM162A, RPL11, E2F1, VSNL1, SLC35B2, GPX2, STING1, P3H1, NEBL, KSR1, CDX1, SLC3A2, VSIG1, DOK7, PJA2, LMCD1, ODF4, PRKX, FRG2, TRIP6, LRCH1, POGLUT2, PIR, NPAS1, ZNF562, CCDC82, CEACAM5, FABP2, HCFC2, SFRP2, PCDHB10, SLC37A3, CTIF, RPS3, CFAP45, SPMIP6, MRPS23, NSMF, ASTN2, PLEKHA8, DENND2D, TTC21B, SPINK4, DTNB, USP8, MEF2C, WRAP73, MLH1, MT2A, TCEAL4, CDIPT, COL9A3, ZBTB42, EAF2, IHH, ARL9, WWC3, ANKRD40CL, PILRA, HENMT1, TMEM263, ZDHHC8, DLGAP4, SAP30BP, MPPED2, PSAP, ANKS4B, TNFAIP2, TLCD1, CYP17A1, NDUFV3, TSPAN2, NEMF, TFF3, SMARCC2, LTK, BAZ2B, SLC10A3, IFT57, DACT1, TMEM187, COMMD2, DNAJC12, CCDC190, TBP, DIRAS1, PDS5A, CYP4Z1, UTP15, DPYSL4, ANTXR1, TNNI3, DECR2, UCP2, ETHE1, PSME2, ATXN3, NAV1, XAF1, MED6, PTPRCAP, SAC3D1, LY6H, PFDN4, SREK1, PDS5B, ZNF841, SHH, STAT1, AADAC, TXNDC8, GMNN, BZW2, KAZALD1, TREX2, LMTK2, HNRNPK, C1orf122, VAMP1, ZNF586, HEPH, RAB40B, ARF5, ZNF573, TNK2, TRIM46, F2RL1, SIPA1L2, FOXN2, PSMD2, MSMO1, HYAL2, PDCL, MYO7B, TIGAR, RBM33, CUL9, TFAP2D, TAPBP, RELL1, RITA1, CCL16, GBP7, CTHRC1, SLC50A1, DKK3, CLEC4M, AFF4, SQSTM1, HPS3, IGF1, AMZ2, CLHC1, PRC1, PTPRC, CHCHD10, RECQL5, HOXA6, ZNF28, RPL39, CREB3L3, TNIP2, MN1, PPP1R2B, TOMM20L, OSR1, ZBTB37, SLC12A6, RSPO1, PCBD1, PAF1, RPL36, TAS2R1, ERGIC3, KRT39, THTPA, PRR13, LGALSL, SLC19A2, PCDHGB3, SACK1H, SNCG, CDK5R1, NFKBIA, CEBPG, RTN4RL1, GRM4, GPBP1L1, ITPK1, ALS2, INAVA, RNFT1, PIGP, TRIM26, DNAJC18, SS18L2, LRP8, TAF6L, SNX1, ANKRD30A, HOXB7, FOLH1, KLHL42, EBAG9, RPL13A, DEFB130A, DDX19B, TSPAN13, SYTL2, PRCP, MRGPRX4, LIG1, GZMK, NEDD8, HOXA10, WDR82, BTBD17, NCCRP1, LANCL2, PPIL3, THAP7, RPL39L, CTCFL, CYP2A13, PAFAH1B3, WWOX, NET1, SAFB2, RABGGTA, GUK1, TMEM26, SPAG8, IQGAP2, COPRS, PPT2, PANK3, ADAMTS5, CFAP20, FABP4, TMED9, GORASP2, LONRF3, RTP2, ZNG1E, AKAP4, NR2F1, SLC25A5, LRRC37A3, SORBS2, CAST, SELENON, H1-3, EGLN2, CDC73, BRWD3, FTO, FOXA3, URI1, CD274, SLC22A4, TMEM42, MYBPH, WARS1, VAMP2, SOD2, CHRNA7, RAET1E, CMTM6, OR52A5, GPA33, A1CF, HSPB2, ISCA2, PRDX3, ENTPD8, LONRF2, NDUFS4, AMDHD1, ZNF683, SLC37A4, PGBD5, RNF139, CDPF1, CHI3L1, RTL9, RPL10A, LEKR1, CIMIP2C, IMMP2L, HEYL, CORT, FAM13B, AGBL2, STOML2, PTAFR, RBBP9, IL2RB, SLC7A11, SNRPC, NSD2, AGAP1, SERPINI2, CLDN12, ENPEP, STAT3, SLC36A2, DGKD, ARMC10, CORO1C, BTBD16, CRTC2, NOS1, CYP39A1, ZNF225, CAPN10, PHACTR4, HSPA12B, RIOX1, ZDHHC24, SLBP, GTF3C6, UCP1, CCDC93, TESK1, RPL12, LRRN1, LRRTM1, POU3F4, MEX3D, TRAF5, SOX17, DRC5, CEP57L1, EPX, HNF1A, RPS12, RTF2, APOC1, GSE1, MRPS22, HHIP, FIBCD1, JAKMIP1, HINT2, NEMP2, EXOSC10, S100A12, ENTREP3, AUH, FEM1B, ESPNL, RPS27, ERAP2, POLR2J3, SH3BP5, CFB, GDAP1, LAMC1, MALT1, QPCTL, ZFY, TMBIM6, SAMD7, CSAG2, FAM20C, CCK, KLRB1, ACTN1, MACC1, TMEM185A, FOXD2, SKIDA1, MRPS33, AGTR1, GBP5, LTB4R2, JOSD1, PDE6D, FMN2, XKR7, LATS1, RBBP8NL, GAS2, SOX6, CNIH2, RPN1, PDZRN4, H2AC14, EPAS1, VWA7, UTP3, SOX11, IFNA16, SLC52A3, TSPAN8, UGCG, KIF3A, SAT1, RIBC2, C6orf120, C6, TSPAN11, RELA, DEFB1, YY1AP1, CKB, CHMP5, SOD1, PSMG4, SMG1, GPR141, BZW1, TFF1, PPP1R1B, GGH, CSF2, RAD54B, MAB21L2, CAMSAP1, TSLIG2, AGFG1, SLC10A4, CLK4, LPAR3, CFAP43, PAICS, ZNF780B, ARMH4, LRRFIP2, CBR1, PPP2R2B, SRSF10, BEND7, APH1A, TSR2, RASSF7, OSGEP, SLC35A4, TRPC6, OR5M1, POLR2G, TMED3, SPINK1, TMEM200A, HAS2, ZNF419, PTOV1, VRK2, STRADA, LSS, TMEM145, TATDN2, SULT1C3, C22orf42, DYRK1B, TAF13, RC3H2, FSTL1, MBNL2, TCP10L, VASN, TMEM123, EPS8L3, THY1, FBLN5, PHF5A, PRB4, GLG1, PHKG1, STOX2, APOO, UFL1, NME4, HSPA9, SLC5A3, ZNF19, USP50, TNPO3, GMPR, UBP1, RABEPK, SUSD2, TRIM15, DSPP, UBA7, HRH3, LAP3, RPL9, IRS1, PGLS, PICK1, HSPA4, MALL, RXFP2, SOBP, IFNB1, PRDX5, UGT1A5, DHRS1, DACT2, EED, AKR1C2, PSPH, LGALS4, GPR35, ADGRL4, CYP4F12, RPL30, KDELR1, SMAP2, ATP5PF, SCNN1G, EIPR1, RANGAP1, SH2D1A, PTBP1, RPL35, ANKMY2, NOL6, SPON1, SNAPC5, TARS2, DNAJC30, PSMG2, ST6GALNAC3, ACTA1, KLK1, CNTNAP2, ANKRD27, RAB25, TRIM74, ENTPD7, DOCK6, PHF2, AKR7A3, SARAF, KBTBD6, RBX1, ONECUT2, FABP5, LRFN1, SDC1, PEX13, BRD1, SGSH, NOX1, RRAGA, GLT8D2, MUC4, BRD7, SLC27A6, DIAPH2, PSMC1, CNEP1R1, PAFAH1B1, RRAD, PARK7, TRMT112, RNF19A, NHEJ1, HLA-DQA1, KNSTRN, TAAR2, WDR1, HYCC1, XKR5, TBR1, SLC44A3, PDE1B, EGFR, SOAT2, SLC2A8, XRN1, SPOCD1, ITGB1, COPS8, PRKDC, ATXN7L2, CD248, TNNT2, EVA1C, LRP3, ZNF696, MIER1, CCL13, IL18R1, PLAAT4, SLC26A8, FNDC3A, STAP1, FRG2C, UBQLN4, ASGR1, ZBTB49, MLKL, MRPL34, SLC68A1, HNF4A, RGSL1, SERPINB5, HECA, SLC39A12, DKK2, EID2, GAS2L3, RPL41, RPL7L1, ABTB1, CXCL10, TAP1, TNFRSF25, UBQLN1, ZNF467, ACP4, MEN1, ZP3, ZMYND8, RASL10B, MTHFD2, CSRNP2, RASSF5, DEFB106B, NPVF, TBC1D5, HLA-B, STXBP5, KDELR2, CD38, ZBTB10, ATP8A1, TMEM41A, KIR3DL2, COG5, SRP72, REX1BD, UGT2B7, AGPAT1, TESMIN, ASTE1, PRDX1, ZNF100, UBR4, UBE2E1, CDKN2C, VARS2, EDNRA, SPMIP10, XYLT1, OR2B2, B4GALT6, ZNF75D, FLRT3, SCN9A, TIAM1, COG3, SLC38A2, SLFN12, NPC1L1, ZFYVE26, SOWAHC, SAPCD1, APOBEC3D, LUC7L, CSMD2, FZD2, FAP, OR6M1, NDP, TRIM38, NPY, CITED4, ZBTB46, SMAGP, COX19, CXCL2, ZSCAN5B, USP28, OR2A7, UROS, FAH, RBMY1F, GPKOW, GAB1, TP53AIP1, HEY1, IL27, HMHB1, PRICKLE2, PSMA6, ADA2, GCGR, ARL15, DNAL4, RCN1, TMEM39B, STYX, PEX2, ST6GAL2, SLC44A1, NID2, ZNF146, NOX5, KCNK6, RAD9B, ADPRS, CCDC92, PKM, TM2D3, GIGYF2, DACT3, CMTR2, NOSTRIN, PARD3B, CD74, PPP1R14A, JPH2, DPPA5, MTF1, LRRN4, SHD, GPR83, RING1, OOEP, RPS20, DEF8, VSTM2L, WBP2, KLHDC9, ZMYM3, ZEB1, INTS7, PSMC4, PSMB6, VPS26B, CSDC2, THRAP3, DGKK, TH, TMEM63B, NFIA, CDK16, LILRB1, FABP1, CYB5R5, RBM23, REST, CMC2, SLC7A6, NLK, PIP5K1B, RNPS1, XPNPEP2, ARRDC3, COL1A1, SDC3, DDX10, KGD4, USH1G, DEFB131A, HCRT, MTMR11, TRAM1, MSRA, ARL4D, UPK1A, SLX4IP, GAGE2C, ZBTB1, REV3L, RPS10, MRPL41, NRIP3, IGIP, RPS15A, TEC, EYA4, ZFHX4, POLR2F, COPA, RCC2, ENTREP1, SCTR, DMGDH, OCLN, PSMB10, BCL6B, BCL6, TBXT, SAMD10, CHST1, NPPA, AFG1L, MICU2, PRICKLE4, CHGB, RAB1B, ROM1, TMOD3, NKPD1, ADRA2C, CLEC12A, CDR2, PCSK5, PCDHB9, KDELR3, C4BPB, APCS, NADK, KCNA5, MAOB, AMMECR1L, YWHAH, ZNF480, PIDD1, GUCA1B, DDX43, STK39, PEX3, ZDHHC17, DRC10, REP15, TNPO2, TMEM134, ZNF414, APOBEC3G, TAGLN2, RASL12, DST, MEF2A, RXFP4, SYNE3, ZNF860, KRTAP20-2, ECPAS, C5orf34, RBMY1B, PSMB2, HOXC8, STK38, PUS1, IFT172, FAM221A, MPP2, PSMB9, TUBA1C, PI4K2A, CDK9, SIVA1, HSD3B2, KIR3DL1, NDUFB4, PDE3B, HDAC4, MAGEA4, PPDPF, KLHL34, MAN1C1, TM4SF5, SCUBE3, HSPBAP1, RANBP6, PLCG1, TRAPPC1, ZNF619, BLOC1S3, MAP3K7, PHKB, RAB24, ZNF215, MAST1, CNRIP1, GJC1, TRIM2, TSPO, SLC25A29, SUSD4, TUBB2A, BRAT1, CNST, TTC23L, HSPB3, FOXS1, ITGA6, CD300LG, PRDM2, THOC1, DYNLT2, KIF5B, FBLIM1, HAL, RNF144B, MZF1, ZC3HC1, HBG1, RIPK2, POMP, CSAG3, TNFRSF14, PSMA5, HMGCS2, RAB11B, NTN5, YTHDC1, PSMD1, PSMD3, PCDHB6, SDHB, CALM1, CCDC197, UBA52, TSPYL1, ZNF823, CSN1S1, SSH3, BMP4, LRRC61, ACO2, PJVK, LRRIQ4, RBM10, BTN3A3, ZNF432, GTF2F2, RPL37A, CLDN5, CCNO, SP140, NOX3, EXOC3L2, WDR93, RBSN, PYGO2, CTLA4, MUC16, RPS25, RBM38, CDX2, CALHM5, TSEN15, RPS27L, LAX1, RBFOX1, MTMR9, MITD1, PMS1, UGT1A7, SCMH1, SHKBP1, CRBN, PRKCSH, EXD1, DDB2, RSPH9, NDUFB5, NLGN2, OLFM4, GK, TMEM59, PTGES2, SCNN1A, COPG2, ZBTB44, ORMDL1, ZNF689, PDZD7, TSPYL5, SEMA3F, EFNB2, MARVELD3, REG4, RRP1, SLC10A5, EIF4E2, GFPT1, MGME1, PIWIL4, SPTAN1, DYNLT3, MTIF3, ST3GAL1, TMUB2, ZNF652, CLCA1, RPS4X, PCDHB16, HSP90B1, GDF1, FNDC4, KDM5A, PATJ, ARID2, CAVIN3, CHMP1B, FUCA2, CARD18, PTDSS1, RNF144A, APOL6, ZNF148, PTTG1IP, HOXD1, PUM1, PADI3, TUBB2B, KDM5B, ASCL2, PDLIM3, SPATA12, TPT1, HHLA2, CRY1, ZFAND2A, ENO1, GPR85, DNAH3, AASDH, ARHGEF26, CCL14, CLDN9, LIMA1, RP1, TRAM2, NFATC2IP, PCDHGA6, ASCL1, METTL21A, TCF7L1, SDAD1, DCBLD1, HIF3A, RPL3, PSMB8, NDUFV1, C17orf58, SCRIB, CEACAM6, MUCL3, CTNNAL1, AXL, SCFD2, FOXN3, ELAVL4, MR1, OSBPL11, C2CD5, KLK8, DEFB104B, VASH2, TNF, STIM1, CPT1C, SPATA3, PLSCR3, XRCC5, SERINC4, SULT1C4, CYGB, BNC2, TARS3, SHANK1, B9D2, SYN3, FSTL5, PLEKHG2, ANXA2, ELANE, IL1R1, HADHA, IYD, SELENOM, TRA2A, U2AF1L4, HOXC11, PRMT5, ZNF451, PLK2, LRTOMT, ZNF747, NHLH2, IL36G, CFL1, OGDHL, SLAIN1, RPIA, ARB2A, LRFN3, THSD4, RHBDL3, POLR3F, PHF23, MEX3B, ARHGAP11A, ASMTL, RRM1, CILP2, ID1, DNAJA4, GATA2, PRRG4, IWS1, ITK, RLIG1, STOM, PLP1, CSAG1, CSTA, MCC, CAMKV, TEX30, CRYBA1, C15orf62, TTC4, IL6, CFDP1, HOXA13, LRRTM4, ZNF483, NDC1, GTF2H1, MAPK3, ECM1, RBM28, GSR, SURF6, TMOD1, KLK12, UBL4A, STK25, GLYATL2, MAP2, PKIA, BCAS1, FAM117B, USP19
Column: JCMM-28-e18021-s011.xlsx-Sheet1-Unnamed_20

Genes (1721): AKR1A1, WSB2, C2CD3, UBA2, OTOR, IGDCC4, IRF8, CXCL2, NPL, FABP1, COTL1, TMSB4Y, LEPR, GZMA, LAPTM4A, RBPJ, DESI1, LRRC19, SCRN1, PTCD3, CCZ1B, RUNDC3B, ZBTB39, ARHGAP30, GNB4, CCL23, CD79B, BLZF1, LRRK2, SCARF1, HLA-DRB4, ADAM8, TBC1D10C, PEX3, POTEC, POLN, GPR183, SLC7A7, TRIM3, NCOA1, HCST, SUCNR1, C2, UBA6, MRPS11, ARRB1, ITGB2, CD1C, PSTPIP1, MRI1, ZNF695, NDUFAF4, CHST6, TPTE2, IPO5, DDX43, LAMTOR1, AIM2, GUCD1, EIF2B1, HMOX1, MAGEA1, HLA-B, HADHB, TRIM63, ZC3H12D, LCP2, ZNF420, MILR1, MINDY3, TIGIT, SELPLG, CSE1L, CHRNG, PI4K2B, RBBP9, BTF3, SYMPK, MAP4K3, PLAAT4, DOK2, MOB3A, HNRNPF, ATG16L2, ANKLE2, CMTR1, DPYD, RAB36, HLA-A, B2M, GPN1, PDXK, MMP25, MT1B, VPS26A, PCDHGB1, IL1B, NKX3-2, RPS7, TEP1, CLEC4E, CCL13, RALYL, OAZ1, CREB3L2, PLEKHO2, CD33, CRTAM, SCGB2A2, ZNF283, KCNE2, DYNC2LI1, BCAP31, RNF14, COX18, EPB41L4B, CHI3L2, HLA-E, ARHGAP28, SUPV3L1, WFDC10A, INKA2, DNAH5, POLR2F, STRAP, ASAP2, KALRN, ADAM21, CD3D, FTCD, TIPE2, SLC41A2, RGMB, NUDT8, SLC25A15, PSME2, RNF43, CYTH2, HTT, MBOAT2, RUNDC3A, ZNF831, ERCC8, ZNF850, KIT, HLA-F, MBD5, HDAC1, CENPH, RPL27A, OR3A2, PSG4, PABPC1L, SERINC5, GRSF1, BTK, WIPF1, DHFR2, SMARCAL1, OR2C1, SPDEF, TASP1, SLC15A3, PIK3AP1, MRC1, CCL7, COPG2, ZFYVE16, CORO1A, WBP4, PHB1, KCNK4, MYBPC1, PNPLA3, KMO, SRSF7, ST3GAL1, DMPK, NTRK3, TMEM230, RNF20, KCNV2, RPL18, TPRG1, CD69, CREG2, XRCC6, ELOC, BMI1, CD14, MAB21L3, SFRP2, LUC7L3, SPIB, INPP5D, SF3B6, XRCC4, MBL2, DDX1, IMMT, FASLG, PNRC2, PLAAT2, PAM, TPCN2, SRBD1, PDCD2L, KIR2DL2, CMKLR1, ETNPPL, ARHGDIB, TWIST2, GBP2, RBX1, NDFIP2, CAD, GRINA, RIMS3, CFAP126, MEMO1, PRRX1, SUPT7L, NLRP13, PPIP5K2, ABI3, PARP10, CAMP, RBBP4, COX7C, DDX17, RAB3GAP2, CPSF3, APOBEC3D, INSL4, ASCC2, FRA10AC1, NEK3, SLC4A1AP, POGLUT2, TAPT1, HLA-DQB2, APOL4, ADGRG5, KIR2DS4, NKAIN2, RBAK, WIPI2, TAS2R9, ZNF181, NLRC3, CDK19, TFEB, REXO1, COA4, GIMAP4, FAM171A1, LDOC1, RMND5A, IGHMBP2, TBC1D31, ELF1, GET4, STAT3, NUP58, TADA2B, NCF4, BBOX1, FAM171B, HOMER2, OR51B2, SLC41A3, ZNF558, PIGT, SCRN2, AADAC, XPNPEP2, CPB2, TMEM237, PSMB9, HFE, GUCY2D, CETN2, CLEC4D, APOBEC1, IL36B, HADHA, AP1B1, GGACT, FCN1, TTC27, CD84, MGME1, SOCS5, CLHC1, CXCL9, HEATR5B, TOP3A, SIRAL2, ZAP70, CYLD, GNLY, MTFP1, FAM153A, LRRTM4, PCDH15, STAT5B, GFM2, MCM8, CCR7, RPS19BP1, AGAP1, C1orf54, ZNF780A, VAV2, HIF3A, ATP5MC3, APOL1, AHSP, DRC7, TUG1, KNDC1, KRTAP3-3, BCL6, CDKL1, PLAC8, BIN2, GARRE1, PTGS2, P2RX7, ADPRHL1, COPS9, SLAMF8, MS4A5, ZFP14, DNAJB1, YWHAH, TMEM272, FCGR3A, TMX1, ZC3H13, MFF, FOXA3, ISG20, SERPINI2, TAGLN2, TUBB3, SAA1, IL12RB2, CEL, GRID1, CTNNA1, TMEM225, ZNF577, CBY2, INPPL1, ZNF385A, SCN3A, CD38, RGS1, CREB1, RNF169, PPFIA1, HLA-DRB5, UBE2R2, ADORA2A, VNN2, IL31, WDR35, SLITRK3, SH3BP4, RILPL2, SPI1, B3GNT8, IL17RA, NCKAP1L, TGDS, MYO1G, MAP3K14, PRMT2IP, SLC22A4, PTRHD1, IGSF1, LILRB2, CCDC92, OLFM2, SPHK2, GATD1, XKR5, WDR38, ACVR1, PDCD1, ANKRD13B, PLA2G7, HLA-DOA, CPSF6, MRPL40, DCAF15, ZNF146, ZNF596, SAE1, GEN1, BRCC3, SYT1, PLD5, CRNKL1, SPATA2, S1PR4, APOL2, RAP1GAP, ATXN3, TEAD1, BTBD10, RAB10, SLC43A3, CDK8, RRP15, IKZF5, KIF5A, ZNF792, CFAP96, HIP1R, ZMYM1, MEI1, SVIL, RAB1A, CASP1, LARGE2, SHOC2, CBLL2, ZNF25, TTF2, C5AR1, MPI, TRPV2, RNF2, USP42, IL12RB1, CBFA2T2, EIF3F, TCN1, ZMYM3, CFB, CTSS, MISP, TRAPPC13, HCK, GNGT1, RAB38, PRKN, UBA7, IGLL1, CYBA, PDE6D, CCR5, THTPA, TMEM181, TLR5, CHRNB3, DDX50, LNX2, IRAK1, PYHIN1, ZNF555, TMEM156, NLRP3, NLRC5, CLEC4G, COXFA4, IRF1, TBX21, SERPINA3, SIRPB1, VIPAS39, FBP1, KCNA7, CYTIP, XRCC5, GMFG, SYT10, HLA-DPB1, CTR9, ALDH2, COMMD3, UCP2, EOLA2, AIF1, SIGLEC7, AGBL5, CD300A, STAB1, ICAM1, ADAMTS15, ZBTB11, PTH2R, NCAPH2, DHX35, SH3PXD2B, SMG8, ZNF519, TMEM39A, WDR5B, GH1, ANGPTL4, HILPDA, MYCL, ATG4B, MIA2, RCSD1, GGA2, SERPINA1, ZNF513, RAD17, PROSER1, FPR3, ERO1A, APOB, SENP8, RIBC1, ZNF616, KLRC4, FMO5, TBC1D10A, TNFAIP3, PRKCB, PTP4A2, PARVB, DTWD1, PDIK1L, ACTR5, NDUFA6, SQOR, MRPL3, RBSN, SYTL5, LHX2, FARSB, USP16, MTRF1, RASAL3, GJB2, SRPX, SLC30A5, TMTC4, PPP1R21, HOXA6, CD44, KIR2DL5A, EMD, CHCHD6, XBP1, CD163L1, YWHAQ, PRKAR1B, QTRT2, KLF12, OGFRL1, CXCL10, NR6A1, SULT1A1, HOXA9, TAPBPL, ZBBX, MRPL19, FMNL1, FAM221A, FGFBP1, NCF2, CLTC, ZNF442, OR7G3, FGL2, TDRKH, ERO1B, OR1E1, TASL, NKG7, HNRNPH1, RNASE3, ZNF829, ADAMTS5, SAMSN1, ICA1, LOC102724197, SERPINA7, RPL26, COPS7B, SERPINB11, DOCK2, CADM4, ADGRD1, TNFRSF9, STPG4, LSM5, GGT1, ITK, GFPT1, ISLR2, ANKS4B, ZNF567, MOV10, TNIP3, ACAP1, B3GAT1, TMC7, COIL, APBB1IP, LILRB3, PHF5A, AGGF1, GZMB, PDIA2, BTN2A2, SNRNP40, RGS13, IQCB1, ZNF490, COL13A1, PCYOX1L, FGD2, CCR2, PCDHB10, C19orf12, ZNF823, LRRC59, EIF2D, TMEM140, CELA3B, SIDT1, UBL3, PSMD9, MATN3, CXCL6, KLRC2, ATP5F1E, ALDOB, TULP4, BTN3A2, WDR11, DRAM1, LY9, SLC26A3, POLR3F, RIMBP3, ZXDC, SUPT4H1, IL18RAP, ADGRB1, WDR49, MMP23B, CTSH, SPRED2, NR1H3, KLHDC7B, HNRNPR, G6PC1, PAQR4, CPT2, MPHOSPH8, CEBPA, LILRA2, CD300C, STAT1, CYBC1, TPTE, HK3, CAMK2G, MSR1, IDH2, TAF9, DMAC2, NXF3, DPY30, APOL3, SBNO1, PRX, TMEM80, RPL37A, AUNIP, CXCL11, SLC3A2, C1orf162, RAB27A, ATRAID, PARPBP, SFI1, FSCN1, CCL5, RPL11, ID4, KLRC3, DEFB126, THAP2, MIF, PCDHB14, TSPAN7, DPM1, ARHGAP35, HSF2, ECSIT, CCL18, ELOA, WDR43, FERMT3, MYO1F, CIMAP3, SLC28A3, PDE7A, SLC35D2, ZNF436, FBXL12, CNOT9, SEMA3D, EBI3, KBTBD3, FCHSD1, CD300LF, MT1A, FCHSD2, NAALADL1, MAPK8, DHRS4, ZNF100, KLRC1, ALG12, RGL4, HINT2, LSM14A, MS4A7, NDUFAF5, ZFP1, CLN6, LGALS4, NME2, RPA2, PEX39, GZMH, IAH1, PMAIP1, ATP2C1, SLAMF7, CCDC14, SHLD1, SLC1A7, SBF2, MT2A, STK32B, SSR4, GAMT, RALGAPB, TRA2A, ADGRE2, PYCR3, SUPT20H, LANCL1, KYNU, KCNC4, AMPD3, TOMM40, GALNT13, GPR180, DOCK1, STAT4, GZMM, WDR12, RXFP1, SIRPA, GLA, RPS6KL1, RFC3, SLC2A14, RPL24, ZDHHC20, CPT1A, TFG, KCTD3, DPP10, MTX3, MUC5B, TXNDC11, PSMA4, ANXA10, FETUB, FOLR2, SYT15, FADD, MAGEB3, PHF14, HLA-DRB1, NLRC4, KIR2DS2, PTAFR, C18orf54, ST6GAL1, SLC37A2, SLC6A17, HMGB1, TLR1, SAA4, PEX10, ALX1, IGSF6, CTSC, DNAI3, SMIM14, KCNA3, DAW1, UBXN2A, HNRNPH3, ANPEP, FOXK1, LCP1, MMP9, RSRP1, RASGRP1, DHRS7C, SNX20, PFDN2, ZNF627, NIT1, KIF16B, DOK6, RLIM, KLRF1, CPNE1, ZNF607, CD68, UBD, APPBP2, MICU2, SIRPG, IL18BP, KIAA1671, ATP5MC1, CD8A, ZMYM5, CD160, FUT7, SOWAHD, UBL5, RNASE6, CSF1R, LTK, CCRL2, MIX23, CFAP184, MAGT1, EIF4EBP2, GALNT5, RNF125, MCEMP1, TLL1, EMC10, OCLN, GPR119, PFDN1, GTF2IRD1, ADA2, PIM3, PITPNB, RAC2, SPRYD7, DOCK10, THSD1, TNFSF9, CALM1, UTP3, POLQ, KLRB1, SHKBP1, CHMP4B, CDH19, EXOC3L4, HSF5, USP40, GK, HBP1, FPR1, ABCA7, CD74, RSAD1, BIRC3, MNDA, MTIF2, VWC2, G0S2, ANXA7, GRIA4, GCC2, WDR73, KGD4, RPS4Y1, PUM2, ENTREP1, BMP2K, ASB3, LAPTM5, BIN1, SCAMP1, GLYAT, MT1F, TEX12, SCLY, SERF1A, ST3GAL6, STX1A, PIGC, CD6, TNNC2, HTR4, GRP, DOK3, VWA3A, SERP2, PIM2, IFT27, GTF3A, HARS2, PDE6B, CD274, TBCA, SMARCA4, CUL3, GCNT2, FKBP1B, TMCC1, TRAF3IP3, EIF4E2, ZNF563, LOXHD1, NRBP1, ALPK1, OR8D1, ANXA1, P2RY6, MBNL2, SAV1, CYREN, CDIN1, VDAC2, OSM, NFX1, MIPEP, MMP12, NSUN6, SLCO2B1, PSMB10, UPF3A, SCO2, AIMP2, LRATD1, HLA-DQB1, TNFAIP8, SLC4A3, APOBEC3C, OR51G1, VTA1, LAG3, N4BP3, HAVCR2, CD180, KIFBP, LCK, CDC14B, CIMAP1C, HLA-C, MTIF3, SAP18, SASH3, PIK3R6, MAPK6, C11orf86, CD27, IL4I1, IL4R, SNRPB2, PCDH20, CLEC4A, VWC2L, DAO, FCER1G, HVCN1, LCLAT1, POLR1D, ZNF512, OSR2, MAD1L1, RIN3, GJA3, ZNF140, FYB1, YIPF4, RBKS, PPP2R5D, P2RY12, SKA3, RTF2, XPO4, EIF3K, TM9SF4, MSN, ARHGAP12, TBCB, GTF2F2, CHAF1B, RPS23, CCDC134, GPR84, ATP5MC2, PPP2R2D, CPT1C, CP, ASB17, CABIN1, POLR3H, ZNF750, NCR1, FAM149B1, BRCA2, ASXL2, HNRNPLL, ZNF461, EFCAB6, HLA-DPA1, SYNE2, ZNF529, MACROH2A2, ABHD12, FCRL2, RNF148, CCL20, GSK3A, ZNF133, DRC1, RPL21, ZNF684, MED15, DST, ISM1, XKR8, WASF3, CD52, PRR30, NDUFAF7, ZNF613, DNASE1, SLX1A, FAM222B, FAM167A, NUCKS1, CXCL5, PARP4, TSPY3, RNF6, HCN3, GGN, GRIN2C, ZNF148, SLC1A3, PACSIN2, PITX1, TOP1, APOBEC3F, TMEM160, ZMYM2, UBL4A, CCL3L3, FLVCR2, ALOX5AP, GPR171, ZNF75D, CD96, MMP3, ASPRV1, TARP, APOBR, CLEC10A, PIGR, ARHGAP9, HLA-DRA, URI1, STAU1, GTF3C2, MTMR8, KCNAB2, USP6NL, CXCR3, RPL37, ICOS, DHX57, TBC1D23, MBTD1, TRAT1, MIOS, KIF3C, RIOK2, CNDP2, SOD2, ACTR6, EEF1AKMT1, KCNK10, EVI2B, BCL2A1, TLR6, ZNF112, ZNF680, NUP210, CSF2, ANAPC16, PTPRCAP, CD37, FAM24B, ACSS3, PCDHB16, UNC93A, CRELD2, APOC3, SNRPD2, IRF2BP1, ANKRD27, TAP1, SNX5, APP, GNA15, SAT1, ITGAX, SEMA4B, CCDC7, BTLA, LYN, BABAM1, RPS21, UGP2, TAF9B, DNAAF5, TCF20, PSME1, ERICH6, CCL2, TNFSF13, TERF1, SKIL, DACH1, NUDT1, VSIG10, MDFIC, LRFN2, NUP98, LPIN3, PDZK1IP1, CSF3R, IFI30, CD83, MPEG1, CCL4, OR1D2, GBP5, RBAK-RBAKDN, MTFR2, MAN2A2, TPT1, CD244, TYROBP, SLA, TNFRSF6B, IKZF1, SPATC1L, GZMK, DOCK8, KDM3A, KCNJ3, PSMB8, PMEPA1, VWA8, GPSM3, NACC2, UBE4B, PGK1, ACKR3, MKS1, PRIM2, ZNF10, BARX2, MTURN, TM9SF2, SPAST, C1QB, CSF1, LATS2, MAFF, ZNF30, ZNF383, YTHDF2, CIITA, PBDC1, AKAP5, ST6GALNAC4, STAM2, RPIA, PDS5B, ZCCHC13, CEBPZ, CAMTA1, SEL1L3, ADAP2, FHOD1, LRRK1, TBX22, RNF144A, DNAJB2, PTN, CASQ2, PZP, BMP1, HTRA3, NDUFB4, MACO1, TSPAN33, CEP15, DSTN, CTSW, DCTN4, ZFAND2B, ZC3H12A, LTV1, MEX3A, MS4A4A, GSK3B, TNNT3, SPRN, KIDINS220, SIT1, C3, ITGAM, CXCL3, MYOT, IDI2, CD70, GRK3, KLHL7, JAML, LAT2, NRAS, SLC9A7, ATG14, IL17D, ZNF671, COX11, DIO1, CD53, MOCS3, PTPN22, EIF4G2, CXorf65, OST4, SOX6, RNF146, P2RY13, DCLRE1C, PYGB, RGS8, ABHD17A, ARHGEF6, SMYD3, FOLR1, PARVA, SCAF8, RPS24, RTKN2, LTA, PRF1, TP53RK, PRR5L, HMGCLL1, HTRA4, MFNG, CPAP, MATR3, NFKBIA, HAMP, EMP3, DNAJC6, FSCN3, SCN8A, CHDH, SP140, HLA-G, EMC1, RELT, CNTNAP3, CLDN6, ING5, TYMP, GPRIN3, AKR1E2, MRPS31, ZCCHC9, CRYGS, PLAGL2, GIPC2, PTX3, TRA2B, SRSF4, FOXA2, TBXAS1, CILP2, AFF1, POLH, PSMA6, WDR3, NAMPT, TOM1L1, HLA-DMB, ACP1, MPP4, HDAC4, YWHAB, POLD3, TREM2, UTP18, SLC28A1, NUP107, SLC39A5, AVPR2, NSA2, DKK2, TNFAIP2, ALOX5, NELL1, PRELID3B, MAML3, CXCL13, DDX27, CD209, ATP5PF, PRKCE, KPNA1, STAC3, ADI1, MCMBP, RPP30, DCUN1D2, TLR2, KIAA0930, TNFSF13B, DOCK6, PFDN5, TNFRSF1B, NPSR1, FCGR2B, SELENOO, TFEC, MOB1B, GIMAP5, DAPP1, CXCR6, EBPL, DNAJC27, ETV7, IKZF3, ZNF433, ITGAL, USP8, CASKIN2, SHARPIN, ZNF571, ADNP, ZFPL1, EPHB2, ZNF23, RPS27A, CDKL3, KCNJ6, CCR8, MBLAC1, CNOT6L, TAF4, DCTN2, DNAH11, L3MBTL2, PCK2, ZNF439, RAF1, SLC35A5, USP39, MT1H, TBC1D16, PARVG, SLC24A2, ANKRD17, FCRLB, FOXJ1, TRIM41, HAPLN3, CXCL8, GBP1, UBE2L3, SPN, IRF4, PAPOLG, GATA2, FGF12, TMEM71, PAN3, RIPOR3, CHIT1, CENPW, TNFRSF18, HLA-DRB3, GBP4, PLEK, WNT2B, MMADHC, IL2RB, PVRIG, PIGU, B4GALT1, BCKDHB, CIB1, MFAP3L, MAST1, KBTBD7, MT1X, C4BPA, IL2RG, GUCY2F, PSTK, PTPRC, LYPLA2, BTN3A1, SMNDC1, CD3G, APOBEC3H, IGFLR1, PCDH9, EDEM1, SNX4, ATP8B4, MKKS, SIGLEC10, APMAP, SERPINC1, FGL1, PNPT1, SRGN, OOEP, HS3ST3A1, ITGA4, SLFN13, KDM1A, RAD9B, ZNF221, TAF1B, BZW2, SYTL3, SH2B3, BCKDK, CFLAR, NANOS3, UTP15, MPP1, ASAP3, RNFT2, MS4A6A, UMPS, DNAJC5B, BLVRA, CDH17, PSMF1, ZNF84, GAB3, SRPK2, PRDM2, PPP1R8, BATF, TIMCC, PCDHGA8, ESD, NOL10, LILRA5, ZNF738, PROP1, SFMBT2, MAK, GRIP1, RPL7, PCDHB4, FGR, KRT35, AKAP19, PLXNA1, RIBC2, BRSK2, CD48, IFT52, TAPBP, COX7A2L, LILRA4, WARS1, LTN1, CALHM6, THAP4, TMEFF1, LILRB5, CDK7, FCGR2A, GGTLC1, KCNJ14, ZDHHC6, SH2D1A, GFI1, TRABD, CSF2RA, GTPBP4, KLHL22, SUN1, APOL6, PLXNB2, MAGEL2, RAB22A, LAIR1, TCIRG1, BAZ2B, SHISAL2A, CD22, CCZ1, MED19, CAMSAP2, ASB2, PLEKHM3, NOD2, CYTH4, GTPBP1, SH3BP2, NOTCH3, DISP2, IDO1, ZSWIM3, LIX1, SLAMF1, APOBEC3G, ZNF585B, IFNAR2, VWCE, FAP, DMC1, SIGLEC9, MAML2, CSRNP2, PPCDC, TM9SF3, PLCB1, TRMT6, DOCK5, ABCC11, C10orf88, ZNF527, CCL28, STAM, PFN4, GRIN3A, ELAPOR2, ERG, HLA-DMA, LRRC25, CFAP45, PPP1R13L, CLEC5A, NINL, FNDC3A, WAC, SLFN11, RBM45, NFKBIE, ITGB7, GPATCH1, ZNF415, C1QC, ARL4D, SLC2A3, CRYBB3, GRAP2, RMDN2, UBE2L6, NUFIP1, UBASH3A, MATK, LSP1, ZNF142, ACTR1B, LMF2, TGM7, NECTIN2, YPEL5, MT-ND2, COP1, LST1, ZC2HC1A, MEP1A, FAM204A, NCF1, DIS3, KCNG4, PAX9, YBX2, KRT20, TLR10, CLPB, RBM22, FCGR3B, MLANA, SYF2, ARRDC4, TNF, EXOSC1, SLC30A6, SLC5A6, PMP2, PSMC4, KLRD1, PTPN7, GPALPP1, NUS1, GPR137B, MT1G, ADAM15, SKIC3, CRYBG2, RBM23, NDRG3, SNRPE, MED9, ATAD2B, SUGCT, SLC22A25, PGAP2, NPPC, BMPR2, PDSS1, ZBTB40, DNAJC18, EXOSC8, TCF4, TAGAP, TMEM134, RPRM, GDPD1, NCAM2, RHBDD3, LAIR2, CD247, TACC1, RHOH, CIMAP2, CDON, IFNG, CXCL1, CENPO, SPO11, ZNF599, ZNF585A, PFDN4, ATL2, IKBKG, OSBPL7, C1QA, SIRT4, SLC25A17, HBS1L, CCDC183, DDI1, SLA2, CAB39L, TUBB4A, SACS, TXNDC2, CCR1, NINJ1, RHBDD1, IMP3, PYDC1, GGTLC2, CCNG1, CYBB, ROCK2, SOCS1, KCMF1, DRG1, KBTBD6, ZNF683, IL6R, STRN, ZBTB25, TFAP4, RIT2, NRGN, ATP7B, CD163, KCND3, KHDRBS1, CTLA4, KANK1, KLRK1, ASTE1, CHRNB4, IL10RA, GRK2, IL21R, BTN3A3, DGCR6L, RSBN1, MUC1, FKBP7, SLC51A, RAG1, DYNC1I2, PCED1B, CD2, MAST4, ZNF317, TRHDE, CDC42SE2
Column: JCMM-28-e18021-s011.xlsx-Sheet1-Unnamed_25

Paper: PMC10805490 (part 3 of 6)
